Source: Rummagene, which extracts columns of genes from supplementary tables. Genes are given as human symbols even where the study used another organism, and not in the table's order.

Genes (8): LRRC57, LAMTOR1, SPTBN2, VAMP3, PAK2, SPRY4, YKT6, PLEKHA5
Column: mmc1.pdf-5-SNAP23

Genes (5): SLCO4A1, SCRIB, ATP2B1, RAI14, CPNE8
Column: mmc1.pdf-6-ARHGAP12

Genes (5): LAT2, IER3IP1, FLOT2, ITGA3, DST
Column: mmc1.pdf-6-DOS

Genes (5): RP2, SLC29A1, SLC4A2, SEMA4C, SLC39A14
Column: mmc1.pdf-6-Unnamed_5

Paper: PMC13563243
